Gene lists read by software from the paper's tables and supplementary files (Rummagene). Names were converted to human gene symbols, whatever the organism studied; row order is not kept.

Genes (257): ADNP, ALKBH3, ALX4, ARHGAP35, ARID3B, ASXL2, ATF5, ATOH8, ATXN7L3, AUTS2, BAHD1, BCL6B, BRF1, CASP8AP2, CAVIN1, CDC5L, CDC73, CDH4, CDX1, CEBPE, CENPT, CHAF1A, CHAMP1, CIC, COBLL1, CREB3, CREB3L2, CSHL1, CTR9, DICER1, DLX2, DMRT1, DNMT1, DNMT3A, DROSHA, EBNA1BP2, ELF5, EMX1, EPC1, F10, FOXC1, FOXD3, FOXO4, FOXQ1, FOXR2, GLI1, GTF2A2, GTF2E2, GTF3A, HAND1, HDAC8, HDGF, HEY2, HJURP, HMGB2, HOXA10, HOXA13, HOXA7, HOXB7, HOXC11, HOXC13, HOXD1, HOXD11, HSF2, ILK, IRX2, IRX3, KDM1B, KLF14, LCORL, LHX3, LMNB2, LMTK3, LMX1B, MAML1, MAPK3, MCM2, MCM3, MCRS1, MED16, MED25, METTL14, MIER1, MSX1, MXD1, MYBL1, MYOCD, NCOA2, NCOA6, NEUROG3, NFXL1, NME2, NPAT, NPM1, NR0B1, NR1D1, NR1H4, NR1I2, NUFIP1, OVOL3, PAF1, PAX8, PBXIP1, PCGF6, PER1, PGBD5, PGM3, PHB2, PHF21A, PIAS4, PITX1, PPARA, PPARGC1A, PRDM12, PRDM4, PRDM5, PRMT5, PSIP1, PSMB5, PTPRA, PTTG1, RAX2, RBL1, RBM15, RFX7, RLF, RORA, RPA1, RUVBL1, RUVBL2, SETBP1, SIPA1, SIRT3, SIX1, SIX4, SKP2, SMARCA1, SMCHD1, SNAI1, SNAPC4, SOX10, SOX11, SOX3, SQSTM1, SRCAP, SRPK1, SRPK2, SYNCRIP, TAF9B, TASOR, TBPL1, TBX1, TBX3, TERF1, TERF2, TERT, TF, TFAM, TFCP2, THRA, THRAP3, TOX4, TRIP13, TSHZ1, UBE2I, VRTN, WDHD1, XPO1, YBX1, YBX3, ZBED4, ZBTB1, ZBTB44, ZBTB5, ZFP28, ZFP3, ZFP36L1, ZFP82, ZMYM2, ZMYND11, ZNF101, ZNF133, ZNF140, ZNF157, ZNF16, ZNF165, ZNF169, ZNF202, ZNF223, ZNF236, ZNF239, ZNF250, ZNF257, ZNF26, ZNF260, ZNF292, ZNF318, ZNF331, ZNF33A, ZNF34, ZNF354A, ZNF354B, ZNF37A, ZNF394, ZNF404, ZNF41, ZNF418, ZNF426, ZNF433, ZNF436, ZNF454, ZNF486, ZNF488, ZNF490, ZNF502, ZNF510, ZNF512, ZNF512B, ZNF524, ZNF529, ZNF532, ZNF547, ZNF548, ZNF555, ZNF558, ZNF560, ZNF577, ZNF581, ZNF582, ZNF584, ZNF585B, ZNF586, ZNF595, ZNF596, ZNF622, ZNF623, ZNF654, ZNF667, ZNF669, ZNF677, ZNF697, ZNF704, ZNF707, ZNF708, ZNF746, ZNF777, ZNF784, ZNF791, ZNF816, ZNF830, ZNF85, ZSCAN18, ZSCAN21, ZSCAN23, ZSCAN5B, ZSCAN5C, ZZZ3
Column: 41598_2021_95308_MOESM7_ESM.xlsx-GSEA_gtrd-Unnamed_0
Caption: among ACE2-correlated genes using the Gene Transcription Regulation Database30. In this analysis, we found **6**  Supplementary Table S6

Genes (467): A2M, ABCA10, ABCA6, ABCB1, ABCB4, ABHD17C, ACCS, ACE2, ACOT12, ADAMTS19, ADAMTS20, ADGRG7, ADGRL3, ADH1C, AFAP1, AGAP2, AGMO, AGT, AHSG, AKAP7, AKR1B1, AKR1B10, AKR1C1, ALDH3B1, ALPI, ANGPTL8, ANKRD13B, ANKRD29, ANKRD40CL, ANXA13, ANXA3, APOA2, APOA4, APOC3, APOM, AQP10, AQP4, AQP7, AREG, ARFGEF3, ARHGDIB, ASPNAT, ASXL3, ATP10B, B3GNT3, B4GALNT2, B4GALNT3, BCAN, BCHE, BCL11A, BCL11B, BEX1, BMPR1B, BRINP2, BRSK2, BTN3A3, C1QTNF1, C1orf116, C2, C3, C4BPA, C4BPB, CA4, CA8, CACNA1H, CALB1, CAPN2, CASP1, CAVIN2, CCDC198, CCDC80, CD38, CD7, CD9, CDH11, CDH12, CDH17, CDHR5, CFAP263, CFTR, CGREF1, CHGB, CLDN2, CLIC5, CNTNAP2, COBL, COL12A1, COL17A1, COL2A1, COLEC11, COLGALT2, CORIN, CORO1A, CPN2, CPT1A, CRACDL, CREG2, CSF3R, CSRP1, CSTA, CTBP2, CTSS, CUBN, CXCL1, CXCL2, CXCL3, CXCL5, CXCL8, CYB561, CYP1B1, CYP2B6, CYP2C19, CYP2C9, CYRIA, DACH1, DAO, DCHS1, DDX60, DEFB1, DLK1, DLX5, DNAH11, DNAH12, DPEP1, DPYSL3, DPYSL5, DTNA, DZIP1, EDN1, EFHC2, EFR3B, EGF, EGFLAM, EGLN3, EGR1, EHF, ELFN1, ENDOD1, ENPP7, EPB41L1, EPHA6, EPYC, ERP27, ETNPPL, EXD1, F11, F2R, F2RL1, FAM111B, FBLN5, FBN3, FBXO2, FBXW12, FCAMR, FES, FETUB, FGD3, FGFR1, FHIT, FMN2, FMO1, FOLH1, FOLR1, FOXA3, FOXE1, FOXN4, FREM2, FSCN1, FST, FSTL4, FUT1, FUT3, FUT4, FZD9, G6PD, GABRA4, GABRB1, GALNT5, GATM, GBP1, GBP3, GCA, GFI1B, GFOD1, GGT1, GLT1D1, GP2, GPCPD1, GPR137B, GPR55, GPRC5A, GRIK2, HAND1, HAO2, HDAC9, HDGFL3, HEPH, HERC6, HKDC1, HLA-A, HLA-DMB, HMCN1, HOGA1, HOXB13, HOXB3, HOXB7, HOXB9, HOXC11, HOXD1, HPX, HRCT1, HSD3B1, HTR3B, ID4, IFIT3, IFITM3, IFT27, IGDCC3, IGFBP4, IKBKE, IL18, IL23R, IL32, IL33, IRAK3, IRF6, IRS2, ISM1, ISX, ITGB8, IYD, KCNJ3, KCNS1, KHDRBS3, KIF21B, KLF4, KRT15, LAD1, LAMA4, LAMP3, LARGE2, LBH, LCN2, LCT, LEAP2, LFNG, LGALS3BP, LGI2, LGR5, LITAF, LRFN5, LRMDA, LRRC19, LRRC66, LRRC75A, LRRC8C, LTBP4, M1AP, MAF, MAGEB2, MALRD1, MAP3K5, MAP7D2, MARCO, MBOAT4, MCAM, MEAK7, MEGF10, MGAM, MGAM2, MICAL2, MISP, MOB3B, MOXD1, MPDZ, MT1F, MT1X, MT2A, MTMR11, MUC12, MUC13, MXRA8, MYO15B, MYO7B, MYOF, MYRIP, MYZAP, NAT2, NDRG4, NECAB1, NEGR1, NFIB, NFKBIZ, NKX3-1, NOTUM, NOX1, NOXA1, NPC1L1, NPDC1, NPTX2, NR1I2, NRGN, NUGGC, OAS1, OAS3, OR4E1, ORM1, ORM2, P2RX3, P2RX5, P2RY1, P2RY6, PAG1, PAK5, PATJ, PBLD, PCDH7, PCLO, PCOLCE, PDGFRA, PDLIM3, PDZRN3, PGC, PGF, PHLDA2, PI3, PIGR, PIP4P2, PKIA, PLA2R1, PLCB4, PLCL2, PLEKHS1, PLXDC2, PNMA2, POU3F2, PPP2R2B, PRDM6, PREX2, PRKD1, PRNP, PRR15L, PRSS23, PRUNE2, PSMB10, PSMB9, PTPRB, RAB39B, RASGEF1B, RELN, RGS16, RIPOR3, RND2, RPGRIP1, RRH, RSPH1, RTN4RL1, S1PR3, SAA2, SACK1B, SCIN, SDR42E1, SEMA3C, SEMA3F, SEMA6B, SEMA6D, SERPINA7, SERPING1, SERPINI1, SH3BP2, SIX2, SKAP1, SLAIN1, SLC16A14, SLC16A6, SLC17A4, SLC22A3, SLC22A31, SLC22A4, SLC25A24, SLC26A3, SLC28A1, SLC2A14, SLC2A9, SLC30A3, SLC37A1, SLC38A3, SLC46A3, SLC5A9, SLC6A12, SLC7A7, SLFN5, SLPI, SMAD9, SMPDL3B, SORCS2, SOX2, SPOCK2, SPON2, SPP1, SRCIN1, SSTR1, STMN3, STXBP1, SULT1B1, SULT1C2, SULT1E1, SUSD3, SVIL, SYTL4, SYTL5, TAP1, TBX4, TESC, TFEC, TFF1, TFF2, TFF3, TGFB2, TGFBI, THBS4, THG1L, THSD7A, TIMP2, TINAG, TM4SF20, TMEM145, TMEM151A, TMEM185A, TMEM207, TMEM45B, TMEM86B, TMPRSS2, TMPRSS4, TMSB4X, TNFAIP2, TNFRSF19, TNFSF15, TNNI1, TRDMT1, TRIM21, TRPV3, TSC22D3, TSPAN12, TTC7B, TUBAL3, TUBB4A, UGT1A9, UGT2B4, ULBP1, USP43, VGLL3, VIM, VIPR1, VNN2, VWCE, WLS, WNT11, ZBTB20, ZNF25, ZNF257, ZNF462, ZNF488, ZNF503, ZNF563, ZNF626, ZNF880
Column: 41598_2021_95308_MOESM5_ESM.xlsx-adjp_0_01_and_abs_L2FC_1-Gene_Name
Caption: Supplementary Table S4

Genes (100): ACE2, ADGRG7, AKR1B10, ALPI, ANKRD40CL, ANXA1, ANXA13, ANXA3, APOA4, AREG, ARHGEF38, B3GNT3, B4GALNT2, C1orf116, C4BPB, CA4, CAPN2, CCDC198, CCDC80, CDC50B, CDH17, CIDEC, CTSS, CXCL1, CXCL5, CYP2B6, EDN1, EGF, EHF, ERP27, F2RL1, FMOD, FOXE1, FUT2, GBP3, GPRC5A, HDAC9, HEPH, HKDC1, HMCN1, HOXB3, HOXB9, HSD3B1, IL32, IRS2, ITGA3, ITGB8, KLF4, KRT15, LAD1, LCT, LGALS3BP, LIPH, LRRC19, LRRC66, LRRC75A, LYPD6B, MALRD1, MICAL2, MISP, MUC13, MYO7B, MYOF, NAT2, NOX1, NR1I2, PAK5, PI3, PIGR, PRR15L, PRSS23, RETREG1, RFLNA, RSPH1, SAA2, SCIN, SEMA3C, SI, SLC17A4, SLC26A3, SLC37A1, SLC39A4, SLC7A7, SLPI, SORCS2, SPINT1, ST6GALNAC1, SULT1B1, SULT1C2, SVIL, TBX4, TFEC, TFF1, TFF2, TFF3, TIMP2, TM4SF20, TMEM92, VIPR1, VSIR
Column: 41598_2021_95308_MOESM4_ESM.xlsx-adjp_0_01_and_abs_L2FC_1-Gene_Name
Caption: Supplementary Table S3

Paper: PMC8342525
